Gene lists read by software from the paper's tables and supplementary files (Rummagene). Names were converted to human gene symbols, whatever the organism studied; row order is not kept.

Genes (5): ARPP21 CNTN3 PC RGN TBXT
Column: v1.xml-Table_1-Design

Paper: PMC13815428
